Paper: PMC11908047 (part 3 of 3)
Source: Rummagene, which extracts columns of genes from supplementary tables. Genes are given as human symbols even where the study used another organism, and not in the table's order.

Column: 12943_2025_2256_MOESM4_ESM.xlsx-Table_S3B_-_Phos-Unnamed_2
Genes (1643): AASDH, ABCC3, ABCC5, ABCF2, ABI1, ABL1, ABLIM2, ABLIM3, ABR, ACAP1, ACBD3, ACIN1, ACTN1, ACTR2, ACVRL1, ADD1, ADD3, ADGRA2, ADGRL2, ADRA2A, AEBP1, AFAP1, AFAP1L2, AFDN, AGAP1, AGO1, AHCTF1, AHNAK, AHNAK2, AIF1, AJUBA, AKAP1, AKAP12, AKAP13, AKAP17A, AKNA, AKR7A2, AKT3, ALB, ALKBH5, ALPL, AMOTL1, AMPD2, ANAPC1, ANGPTL2, ANK1, ANK2, ANK3, ANKLE2, ANKRD17, ANKRD35, ANKRD50, ANLN, ANP32A, ANTXR1, AP2B1, AP2M1, AP3B2, AP3D1, APBA1, APLP2, APOBR, APPL1, APRT, AQP1, ARAF, ARFGAP2, ARFGEF2, ARFGEF3, ARFIP1, ARHGAP1, ARHGAP11A, ARHGAP12, ARHGAP15, ARHGAP17, ARHGAP23, ARHGAP25, ARHGAP27, ARHGAP29, ARHGAP31, ARHGAP32, ARHGAP39, ARHGAP4, ARHGAP42, ARHGAP45, ARHGAP5, ARHGAP9, ARHGDIA, ARHGEF11, ARHGEF16, ARHGEF17, ARHGEF2, ARHGEF25, ARHGEF26, ARHGEF4, ARHGEF5, ARHGEF6, ARHGEF7, ARID3A, ARID4A, ARID5A, ARID5B, ARL6IP6, ARMCX3, ARMCX4, ARPP19, ARRB1, ASAP1, ASCC2, ASCL2, ASH1L, ASPM, ATAD2, ATAD5, ATG16L1, ATG2A, ATL1, ATL3, ATM, ATP2A2, ATP5F1B, ATP8A2, ATP8B2, ATR, ATRIP, ATRX, ATXN1, ATXN2, ATXN2L, AVL9, BAD, BAG3, BAIAP2, BARD1, BASP1, BAZ1B, BBX, BCKDHA, BCL11A, BCL11B, BCL2L14, BCL7C, BCL9, BCLAF1, BCORL1, BHLHE40, BHLHE41, BICC1, BICD2, BICDL2, BLM, BLZF1, BMP2K, BMS1, BNC1, BNC2, BNIP3L, BOK, BRCA1, BRD4, BRD9, BRI3BP, BTF3, BTK, BZW1, C11orf96, C12orf43, C16orf54, C1orf198, C1orf226, C1orf52, C2CD5, C5AR1, C6orf132, CABLES1, CACNB3, CADPS, CADPS2, CALD1, CALML3, CAMK1, CAMK2D, CAMK4, CAMSAP1, CAMSAP3, CANX, CARHSP1, CARMIL1, CARMIL2, CASP2, CAST, CAV1, CAV2, CAVIN1, CAVIN2, CAVIN3, CBL, CBX3, CBX5, CBX6, CCDC102A, CCDC120, CCDC86, CCDC88A, CCDC88C, CCDC9B, CCNB2, CCNE2, CCR1, CCR2, CCR5, CD163L1, CD2, CD244, CD247, CD248, CD27, CD276, CD2AP, CD300LF, CD33, CD34, CD3G, CD44, CD5, CD8A, CDC123, CDC20, CDC25B, CDC37, CDC42BPG, CDC42EP1, CDC6, CDCA2, CDCA3, CDCA8, CDCP1, CDH11, CDK1, CDK14, CDK16, CDK17, CDKN1B, CDR2, CDR2L, CDS1, CDS2, CDV3, CEBPB, CELSR2, CENPC, CENPF, CENPT, CEP128, CEP152, CEP170, CEP170B, CEP43, CEP57L1, CEP68, CERS2, CERS3, CGN, CGNL1, CHAF1A, CHAMP1, CHD2, CHD7, CHEK2, CHRAC1, CIC, CIZ1, CKAP4, CLCC1, CLDN1, CLDN12, CLDN23, CLIC6, CLIP1, CLIP2, CLK3, CLMN, CLSPN, CMIP, CNKSR1, CNN3, CNNM4, CNOT1, CNOT12, CNST, COASY, COBL, COBLL1, COG1, COIL, COL12A1, COL16A1, COL17A1, COL1A1, COL6A2, COPA, COPB2, COX4I1, CPD, CPNE1, CPSF6, CRACD, CRACDL, CROCC, CRTC3, CRYAB, CRYBG1, CRYBG2, CSNK1A1, CSNK2B, CSPP1, CSRP1, CTBP1, CTDP1, CTDSPL2, CTNNA1, CTNND1, CTR9, CUEDC2, CUX1, CYBA, CYBRD1, CYS1, DAAM1, DAAM2, DAB2, DAB2IP, DAP, DAPP1, DBF4, DBN1, DCHS1, DCLK1, DCUN1D5, DDX17, DDX21, DDX24, DDX3X, DDX51, DEF6, DEK, DENND1B, DENND1C, DENND2A, DENND2B, DENND2C, DENND4A, DENND4C, DEPDC1B, DEPTOR, DERL1, DES, DHCR7, DIAPH3, DIP2B, DKC1, DLC1, DLG1, DLG3, DLG4, DLG5, DLGAP4, DLST, DMTN, DMXL1, DMXL2, DNAJA1, DNAJA4, DNAJB2, DNAJC2, DNAJC21, DNM1, DNMBP, DNMT1, DOCK10, DOCK11, DOCK2, DOCK5, DOCK8, DOCK9, DOK3, DOT1L, DPYSL3, DSC2, DSC3, DSG2, DSG3, DSP, DST, DTL, DTNB, DTX3L, DUOX1, DUOXA1, DUT, DYNC1LI1, DYNC1LI2, DYSF, E2F4, E2F8, EAPP, EBAG9, ECM2, ECT2, EDC3, EDNRA, EEF1B2, EEF2, EEPD1, EFNB1, EFS, EGFR, EHBP1L1, EHD2, EHMT2, EIF2AK2, EIF3H, EIF4B, EIF4G1, EIF4G2, EIF5B, ELF1, ELF4, ELK4, ELMO1, EMD, EMILIN1, EMILIN3, EML3, ENPP1, ENSA, EPB41, EPB41L1, EPB41L2, EPB41L3, EPHA2, EPHX3, EPPK1, EPS15L1, EPS8, EPS8L2, EPS8L3, EPSTI1, ERBB2, ERBIN, ERCC6L, ERF, ERRFI1, ESYT2, ETV3, EVA1B, EVI2B, EVL, EVPL, EXO1, EXOC1, EXOC7, EXPH5, F11R, F2R, FAM110A, FAM110C, FAM117A, FAM120A, FAM169A, FAM171A1, FAM193A, FAM53B, FAM76B, FANCD2, FARP1, FARP2, FASN, FAT1, FAT2, FBLN1, FBLN2, FBN1, FCER1G, FERMT1, FERMT2, FGA, FGB, FGD4, FGD6, FGFR3, FGR, FHOD1, FILIP1L, FKBP15, FKBP4, FLG, FLI1, FLII, FLNA, FLNB, FLNC, FMNL1, FMNL2, FN1, FNBP1, FNBP1L, FOSL1, FOSL2, FOXJ3, FOXK1, FOXL2, FOXO1, FRMD4A, FRMD6, FRY, FRYL, FSCN1, FTH1, FYB1, FYN, FZD6, G3BP2, GAB1, GAL3ST4, GALNT7, GAPDH, GAPVD1, GART, GAS7, GGA2, GIPC1, GIT1, GIT2, GJA1, GLI3, GLRX3, GMPS, GNAS, GNG12, GOLGA3, GOLM1, GORASP1, GORASP2, GP1BB, GPATCH11, GPI, GPRC5A, GPRC5B, GPRIN3, GPSM1, GPSM2, GRAMD1A, GRAMD1B, GRAMD2B, GRAP2, GREM1, GRHL1, GRHL3, GSDMC, GSE1, GSTCD, GTF2F1, GTF3C1, GTF3C4, GYPA, H1-10, H1-2, H1-3, H1-4, H1-5, H2AX, HABP4, HASPIN, HBS1L, HCFC1, HCK, HDAC5, HDAC9, HDGFL2, HDGFL3, HDIP1, HDLBP, HELZ2, HIC1, HID1, HLA-A, HLA-C, HMCES, HMGA1, HMGCR, HMGCS1, HMGN1, HNF4G, HNRNPA1, HNRNPD, HNRNPH3, HNRNPK, HNRNPU, HP1BP3, HSP90AB1, HSPA12B, HSPA4, HSPA4L, HSPB1, HSPB6, HSPD1, HSPH1, HTATSF1, HTT, HUWE1, HVCN1, HYCC1, HYCC2, IBTK, ICAM1, IFI16, IFIH1, IFIT3, IGF2R, IGFBP3, IKZF2, IKZF4, IL16, ILF3, ILK, ILRUN, INAVA, INCENP, ING5, INPP4A, INPP5D, IPO5, IQCB1, IQGAP1, IQGAP2, IQGAP3, IQSEC1, IRAG1, IRAG2, IRF2BP2, IRF6, IRS2, ITGA3, ITGA4, ITGA5, ITGAE, ITGAL, ITGB4, ITGB5, ITGB7, ITIH2, ITPR1, ITPRID2, ITSN1, IWS1, JADE1, JARID2, JCAD, JPH2, JPT1, JUN, JUP, KALRN, KANK2, KANK3, KAT7, KAZN, KCNMA1, KCNQ1, KCTD12, KCTD15, KCTD5, KDF1, KDM3A, KDM3B, KDM5B, KHDRBS1, KIAA1143, KIAA1671, KIDINS220, KIF15, KIF18B, KIF20A, KIF20B, KIF21A, KIF2C, KIRREL1, KLC2, KLC3, KLF12, KLF3, KMT2B, KNG1, KNL1, KRIT1, KRT1, KRT13, KRT14, KRT15, KRT16, KRT17, KRT18, KRT19, KRT23, KRT4, KRT5, KRT7, KRT75, KRT8, KRT80, KRTCAP2, KTN1, LAD1, LAG3, LAMA4, LAP3, LARP1, LARP1B, LARP4, LARP4B, LARP7, LASP1, LAT, LAT2, LBH, LBR, LCK, LCP1, LDLRAP1, LEMD2, LEMD3, LENG8, LGALS3, LIG1, LIG3, LILRB5, LIMA1, LIMCH1, LIME1, LMCD1, LMNA, LMNB1, LMNB2, LMO7, LMOD1, LPAR1, LPAR3, LPIN2, LPP, LPXN, LRBA, LRCH3, LRP1, LRRC1, LRWD1, LSM12, LSM14A, LSP1, LSR, LST1, LTBP1, LTBP2, LTV1, LYAR, LYN, LYST, LZTS2, MACF1, MACO1, MACROH2A1, MACROH2A2, MAGED2, MAN1C1, MAP1A, MAP1B, MAP2K2, MAP2K7, MAP3K20, MAP3K21, MAP3K4, MAP3K8, MAP4, MAP4K5, MAP7, MAP7D1, MAP7D2, MAP9, MAPK3, MAPT, MARCKSL1, MARK1, MARK3, MARS1, MAST4, MASTL, MATR3, MBD1, MBD4, MBNL2, MBOAT7, MBP, MCAM, MCC, MCF2L, MCM3, MCM3AP, MCM4, MCM6, MDC1, MDFI, MEAK7, MECOM, MECP2, MED1, MEF2A, MEF2D, MEIS1, MEPCE, MGA, MGMT, MIA3, MIB1, MICAL1, MICAL3, MICALL1, MIER1, MINK1, MIS18BP1, MISP, MISP3, MITF, MKI67, MKNK1, MKNK2, MLPH, MNDA, MNX1, MOCOS, MORC3, MORF4L2, MPHOSPH8, MPP1, MPRIP, MRE11, MRGPRF, MRTFB, MRTO4, MS4A1, MSH6, MSL1, MTA1, MTA2, MTMR14, MTRR, MUC1, MX1, MXRA5, MXRA7, MXRA8, MYBBP1A, MYC, MYCBP2, MYCT1, MYEF2, MYH10, MYH11, MYH14, MYH9, MYL6, MYLK, MYO18A, MYO1C, MYO1F, MYOF, MZT2B, N4BP1, NAA30, NAB1, NAB2, NACA, NADK, NADK2, NAP1L4, NASP, NAV1, NAXD, NBEA, NBN, NCAPD3, NCAPG, NCBP3, NCF2, NCF4, NCK1, NCK2, NCOA7, NCOR2, NDC1, NDRG1, NECTIN1, NECTIN4, NEDD4L, NEFM, NES, NEXN, NFATC1, NFATC2, NFATC4, NFIB, NFIX, NFKB2, NGDN, NGFR, NHEJ1, NHS, NHSL1, NHSL2, NHSL3, NIBAN2, NIFK, NIPAL2, NIPBL, NKTR, NLRP5, NOB1, NOC2L, NOL4L, NOLC1, NONO, NOP2, NOP56, NOP58, NOP9, NOS3, NOTCH3, NPHP4, NPM1, NR3C2, NRBF2, NRBP1, NRIP1, NRM, NSD1, NSRP1, NT5C2, NUCB1, NUCKS1, NUCLEOLIN, NUDC, NUFIP2, NUMA1, NUMB, NUP153, NUP160, NUP210, NUP214, NUP54, NUP98, NUSAP1, OAS2, OAS3, ODF2, ORC1, ORC2, ORC6, OSBPL11, OSBPL3, OSBPL6, OSBPL7, OTUD4, PABIR2, PACS2, PACSIN3, PAG1, PAICS, PAK2, PAK6, PALD1, PALLD, PALM, PALM3, PALMD, PALS1, PAPOLA, PARD3, PARD3B, PARN, PARP14, PARP4, PARVA, PATJ, PATL1, PATZ1, PAXX, PBDC1, PBK, PBRM1, PBXIP1, PCBP1, PCBP2, PCDH18, PCDH7, PCDHGC3, PCF11, PCNP, PCP4L1, PCYT1A, PDCD11, PDCD4, PDE3A, PDE4D, PDE5A, PDGFRB, PDHA1, PDLIM1, PDLIM2, PDLIM4, PDLIM5, PDLIM7, PDS5B, PDXDC1, PDZD8, PEA15, PEAK1, PEAR1, PEBP1, PEG10, PEX19, PEX5, PFKFB3, PGAM1, PGD, PGM3, PGM5, PGRMC2, PHACTR4, PHAX, PHF11, PHF2, PHF3, PHF6, PHIP, PHKB, PHLDA2, PHLDB1, PHRF1, PI4KB, PIK3AP1, PIK3C2B, PIKFYVE, PIMREG, PITPNM3, PKMYT1, PKN1, PKP1, PKP2, PKP3, PLA2G4C, PLCB2, PLCH2, PLCL1, PLEC, PLEK, PLEKHA1, PLEKHA4, PLEKHA5, PLEKHA6, PLEKHA7, PLEKHG2, PLEKHG3, PLEKHG5, PLEKHM2, PLEKHN1, PLEKHO2, PLG, PLIN3, PLN, PLS3, PLXDC2, PLXNC1, PML, PNN, PNPLA6, PNPLA7, PODXL, POF1B, POLR1D, POLR3G, POP4, PPA2, PPFIA3, PPFIBP1, PPFIBP2, PPL, PPM1H, PPP1R10, PPP1R12A, PPP1R13L, PPP1R14A, PPP1R14C, PPP1R1B, PPP1R37, PPP1R3B, PPP1R3D, PPP1R3G, PPP1R9B, PPP2R3A, PPP2R5C, PRAG1, PRAM1, PRC1, PRDM2, PREX1, PRICKLE2, PRKAB2, PRKAR2B, PRKCA, PRKCB, PRKCD, PRKCQ, PRKD1, PRKG1, PRKRA, PROM2, PROSER2, PRP4K, PRPF3, PRPF38A, PRR15, PRRC2A, PRRC2B, PRRC2C, PRRG4, PRRX1, PSIP1, PSMD1, PSME4, PSMF1, PSRC1, PSTPIP1, PTAFR, PTBP1, PTGER2, PTGES3, PTK2, PTK2B, PTK6, PTPN11, PTPN13, PTPN2, PTPN21, PTPN22, PTPN3, PTPN6, PTPRA, PTPRC, PTPRCAP, PTPRE, PTPRF, PTPRZ1, PTTG1IP, PUF60, PUM2, PXN, QSOX1, QSOX2, RAB11FIP5, RAB1A, RAB23, RAB27A, RAB32, RAB3IL1, RAB40C, RAB44, RAB7A, RAD50, RAD51AP1, RAF1, RAI14, RALA, RALGPS2, RANBP1, RANBP2, RAP1GAP, RAP1GAP2, RAPGEF1, RAPGEF6, RAPH1, RASA3, RASAL3, RASGRF2, RASGRP2, RASIP1, RASSF6, RAVER1, RB1, RBBP6, RBL2, RBM12B, RBM14, RBM15B, RBM25, RBM34, RBM39, RBM6, RBMS2, RCSD1, RECQL5, RER1, RESF1, RETREG2, RFC1, RFTN1, RFX5, RFX7, RGCC, RGL3, RGS12, RGS14, RHBDF2, RHOV, RIF1, RIN1, RIPOR2, RMI1, RNF113A, RNF168, RNF213, RNF25, ROR2, RPGR, RPL12, RPL14, RPL18A, RPRD2, RPS28, RPS5, RPS6KA3, RPS6KA4, RRAGC, RRBP1, RREB1, RRM2, RRP15, RRP36, RRP8, RSF1, RSL1D1, RSRP1, RTKN, RTN1, RUFY1, RUNX1, S100A11, S100A14, S100A16, S100A9, S1PR1, SACK1A, SACK1B, SACK1C, SACK1F, SACK1G, SACK1H, SAMHD1, SAMSN1, SAP30BP, SAR1A, SARNP, SASH1, SASH3, SAXO6, SBNO1, SCAF4, SCARF1, SCARF2, SCEL, SCML2, SCRIB, SDC1, SDC2, SDK1, SEC16A, SEC31A, SEC63, SELENOS, SELPLG, SEMA4B, SENP2, SEPTIN1, SEPTIN4, SEPTIN5, SEPTIN6, SEPTIN7, SEPTIN9, SERF2, SERPINA3, SERPINC1, SET, SETD1B, SETD2, SETD5, SETDB1, SETX, SF3B2, SFN, SFPQ, SGCD, SGIP1, SGO1, SGO2, SH2D3A, SH3BP1, SH3BP2, SH3BP4, SH3D19, SH3KBP1, SH3PXD2A, SHANK3, SHC1, SHROOM2, SHROOM3, SHROOM4, SIPA1, SIPA1L1, SIPA1L3, SIT1, SKA3, SKAP1, SLAIN2, SLAMF1, SLC12A2, SLC12A4, SLC12A6, SLC12A7, SLC16A1, SLC16A3, SLC16A7, SLC1A4, SLC20A2, SLC2A1, SLC2A13, SLC35B2, SLC35C1, SLC35G2, SLC38A1, SLC39A10, SLC39A14, SLC43A3, SLC44A2, SLC4A1AP, SLC4A2, SLC7A8, SLCO2B1, SLFN13, SLX9, SMARCA1, SMARCA2, SMARCA4, SMARCA5, SMARCAD1, SMARCC1, SMG1, SNCAIP, SND1, SNTB1, SNTB2, SNX12, SOD3, SORBS1, SORBS2, SORBS3, SORT1, SOX15, SOX5, SOX9, SP100, SP2, SP3, SPARCL1, SPEN, SPINK5, SPN, SPRR1A, SPRR1B, SPRR2D, SPTAN1, SPTB, SPTBN1, SRC, SRFBP1, SRGAP3, SRPK1, SRRM1, SRRM2, SRRT, SRSF6, SSB, SSBP4, SSH3, SSRP1, STAP2, STARD13, STAT1, STAT5A, STIM1, STIM2, STIP1, STK10, STK38, STK4, STMN1, STRA6, STT3B, STUB1, STYX, SUN2, SUPT5H, SVIL, SYAP1, SYMPK, SYNE1, SYNE2, SYNPO, SYNPO2, SYNRG, SYTL3, TACC2, TAF1C, TAF1D, TAGAP, TAGLN, TALDO1, TANC1, TANC2, TAP1, TASOR, TBC1D10A, TBC1D10C, TBC1D23, TBC1D30, TBC1D4, TBX3, TC2N, TCEA3, TCEAL3, TCF4, TCOF1, TEPSIN, TESPA1, TFAP4, TGFB1I1, TGFBR2, TGM1, TGM2, TGOLN2, THEMIS, THEMIS2, THOC2, THRAP3, THSD4, THUMPD1, TIAM1, TICRR, TJP1, TJP2, TJP3, TLE1, TLK1, TLN1, TLN2, TMCC1, TMCC3, TMEM115, TMEM119, TMEM134, TMEM154, TMEM181, TMEM201, TMEM214, TMEM40, TMEM63A, TMEM87A, TMEM87B, TMPO, TMSB4X, TMX1, TNC, TNFAIP2, TNK1, TNS1, TNS2, TNS3, TNS4, TOM1, TOP1, TOP2A, TOR1AIP1, TP53BP1, TP53I11, TP63, TPM1, TPM4, TPR, TPRN, TPX2, TRA2B, TRABD2A, TRAF4, TRAM2, TRERF1, TREX1, TRIM16, TRIM2, TRIM22, TRIM24, TRIM28, TRIM29, TRIM33, TRIM44, TRIP12, TRMT5, TRPM2, TRPM4, TRPM7, TSC22D4, TSEN54, TSHZ1, TSHZ2, TSLIG2, TTC28, TTC7B, TTF1, TTLL12, TUFT1, TUT7, U2AF2, U2SURP, UBA5, UBALD2, UBAP2L, UBE2E1, UBE2J1, UBE2O, UBE2T, UBN2, UBR5, UCKL1, UFD1, UFL1, UGDH, ULK1, UMPS, UNC13D, UNC5B, USF2, USP1, USP10, USP15, USP36, USP39, UTRN, VASP, VAV1, VAV2, VCAN, VCL, VDAC2, VGLL4, VIM, VIPAS39, VIPR2, VPS13C, VPS13D, VRK3, WAC, WARS1, WDFY3, WDHD1, WDR47, WDR62, WDR91, WEE1, WIPF1, WIZ, WNK1, WWC1, XAF1, XRCC1, XRN2, YBX1, YBX3, YTHDC1, ZBTB20, ZBTB38, ZBTB4, ZC3H12A, ZC3H13, ZC3H14, ZC3H18, ZC3H8, ZC3HAV1, ZC3HC1, ZCCHC8, ZDHHC20, ZDHHC5, ZEB1, ZEB2, ZFAND3, ZFHX3, ZFHX4, ZHX2, ZMYM4, ZNF174, ZNF185, ZNF276, ZNF280C, ZNF318, ZNF362, ZNF385A, ZNF395, ZNF444, ZNF503, ZNF512B, ZNF521, ZNF579, ZNF609, ZNF618, ZNF629, ZNF638, ZNF644, ZNF655, ZNF687, ZNF703, ZNF750, ZNF768, ZNF800, ZNF830, ZNRF2, ZRANB2, ZYX, ZZZ3
